Source: Rummagene, which extracts columns of genes from supplementary tables. Genes are given as human symbols even where the study used another organism, and not in the table's order.

Genes (20): CHAT, GAPDH, ISL1, MNX1, MSTN, MYF6, MYH1, MYH2, MYH7, MYOD1, NR4A3, NRF1, OLIG2, PDK4, PPARGC1A, RBFOX3, SLC2A4, SV2A, TFAM, UCP3
Column: ADMA-38-e74851-s004.docx-2-Gene

Paper: PMC13712203
